Gene lists read by software from the paper's tables and supplementary files (Rummagene). Names were converted to human gene symbols, whatever the organism studied; row order is not kept.

Genes (557): KIAA0513, TRIM22, DCTN6, KDM4D, TNFSF13B, ANKRA2, THRB, HLA-DMA, GRAMD1B, LHX9, SLC16A4, SHC4, TLR4, GZF1, ZFP37, TAOK3, CXCL11, TICAM2, PCGF5, PTGS2, RGS20, LYPD1, PHLPP2, KIAA1217, PLAAT4, GBP1, GPC5, SAMHD1, IFIT3, RCAN1, BDKRB1, CLIC2, STK17B, CD274, KIR2DS5, CAB39L, CR1L, CALB2, FLRT2, KCNJ2, HLA-DQB1, MTCL1, FST, FRZB, KIR2DL1, RSAD2, LHX2, IFITM1, HLA-DRB3, PMAIP1, HNF4G, BEND6, KIR2DL5A, RBIS, FANCM, KIR3DL1, BCAP29, WARS1, ABCG1, ALPK1, ZNF485, TRIM45, TMEM217, GRAMD2B, KGD4, RNF148, PAQR5, SECTM1, MTMR3, TBX2, ENC1, NECAP1, GLDN, ADM, NUAK2, SAT1, SLC16A6, ACOX2, SLC6A3, ZNF283, THPO, IRAK2, STEAP1, INKA1, HHAT, TRIM2, KRT6C, CLDN23, GPR137C, DNAAF11, TAPBPL, SQOR, SLC15A2, RAB23, UBD, DUSP5, LAMTOR3, MPHOSPH6, ZBTB18, OSGIN2, SLC9A2, PAGE2, KIR3DL2, RRAGD, FCGR2A, GPAT3, TOR1B, XIAP, SLITRK4, HLA-DPB1, NDUFA12, SCN2A, SLFN5, CETN3, CSF1, CLMN, PPIL3, B3GNT2, IFIH1, OR2A4, PLEKHA7, HCAR3, PARP9, PRKAR2B, JAK2, DENND11, KBTBD2, TMEM47, CEACAM3, ANXA10, SPX, SLC15A3, PAGE2B, IFIT5, CCDC68, ZBTB41, IRS2, LYPD5, SERPINE1, WDR7, SUGT1, GBP7, STK17A, ZFP69B, UBR1, RNF14, TRIB2, TMEM52B, ACSL5, CTSS, DTX3L, NECTIN4, LTBP2, GCLC, ZNF613, ZNF443, NIBAN1, KIR2DL3, CCL7, HECA, FOXO1, TIPE3, B3GALNT1, IFIT1, IL15, OSR1, PITPNC1, PSME1, JUN, LETM2, LSM6, MAPK6, MFAP3L, TRIM21, LSM5, PLPP3, ADGRG2, GLS, SH3GL2, AGBL2, PTHLH, CRNKL1, ANGEL2, ZNF547, NACC2, SERPING1, IFI44L, KIR2DL4, SPDYA, ZBTB43, GPR19, ZSCAN26, TAF13, VEGFC, CLDN1, ARAP2, BCL6, HLA-DRB1, SPOCK2, ZNF17, BACH2, FLT3LG, TARS3, FAS, IL6, SLC22A2, ST8SIA5, S100P, NMI, LMTK2, APOL4, HMGA2, KIN, ITPR2, KCNK2, ZNF585A, REPS2, CAMLG, RMC1, RIGI, IFI44, HBEGF, KIR2DS1, ZNF267, CPA4, NDUFAF4, PTS, BIRC3, TNFSF10, HLA-DRA, GBP5, RAB18, DHX58, PLSCR1, C1S, SPRY4, KCNJ15, GBP3, EAF2, QDPR, TPRKB, GDF15, UBE2L6, PTPRE, IL7, E2F7, FOXD4, EDN1, CXCL9, PTPRO, IFI35, TBX15, PDZK1, ENOX2, LRIG1, KIR2DS2, NDUFB6, SHC3, POFUT4, DKK3, GBP6, RAD52, TRMT10A, SOCS1, HLA-DRB5, HIVEP2, SLC31A2, MALT1, C4B, ETV7, PSMB9, DSPP, OSBPL6, KRT6A, LACTB, CALCOCO2, DMGDH, PDCD1LG2, ANKRD30A, GLRB, LGALS8, TRHDE, MXRA5, CYP4V2, PHF11, PLSCR2, ZFP36, DIRAS3, PGBD5, TNFRSF21, NUCB2, TRIM38, EIF1B, TMED6, BATF2, ZNF711, COP1, DCBLD2, DNAJB9, PARP14, HELQ, CIITA, RAB27B, SLC26A9, G0S2, COL4A1, TLDC2, IFI16, ZNF20, TNFRSF14, FSIP1, RIPK2, TRIM69, RBM11, CDNF, FOSB, NTN4, HKDC1, MX2, CASP5, CGAS, SSUH2, NGF, APOL1, HLA-F, DNAAF4, PSD2, ASPHD2, ARHGAP26, ZNF490, PLEK2, OR2A42, TPBG, BBC3, ZNF575, TMPRSS3, DPH3, CYLD, IER3, ANKRD37, OAS1, AGTR1, KIAA1143, SOD2, OSTM1, TM4SF19, CASD1, STMN3, IFI27, ALPK2, FKBP1B, ZNF670, PCDH7, TMEM92, MTMR6, APBB2, CNEP1R1, PRNP, HECW2, IRS1, CASP1, ACVR1C, OPTN, TFPI2, ZNF619, ZNF92, ACY3, SP8, AMY1A, STAT1, KIR2DS4, ZBTB34, CXCL10, ANTXR2, TRIM8, EML1, IDO1, TAP1, CXCL8, MILR1, ZFYVE28, MMP25, TNFRSF1B, ZNF397, ERAP2, TMEM171, IL15RA, CSRNP2, APOBEC3F, FBXL20, CASP7, USP18, PRDM10, KIR3DL3, STOX1, MUC13, BTC, C6orf141, NKIRAS1, AMY1B, GLRX, IL2RG, MAOB, TRIM6-TRIM34, ANAPC10, ZNF165, LIN7B, IL7R, IDO2, ZNF521, LRRC8C, KCNJ6, GBP2, CXCL16, MYH3, SCG2, HRH1, BTN3A3, GLIPR1, PCCA, BANK1, CEACAM1, EDNRA, AIM2, CCL2, CLEC2B, CASP4, FYN, RAB2B, PRRG1, GBP4, MX1, ZNF596, ASRGL1, PARP8, NABP1, MTRES1, PRRG4, ARMCX1, SAP30L, FAM167B, LGR6, SLC35F1, IGFBPL1, EREG, CXCL2, DCLK1, SCN9A, ZNF480, INSL4, RGS17, SENP5, OAS2, DNAJC3, CHIC2, FCER1G, PLAUR, JAG1, NT5E, DACT1, UBA7, IL18R1, CASZ1, PKIB, RPP40, SCG5, RHEBL1, FAM3B, APOL6, SPRY2, HAPLN3, ETV5, FGF13, ACE2, SACK1B, OR2A1, GPR39, HCFC2, BICD1, EIF5A2, UBASH3B, CREM, PRDM1, ANKRD42, SDR16C5, GEM, FZD5, HTR1D, PDZD2, OLR1, IL12A, ZNF708, BMAL2, XAF1, KLF4, RNF149, C2, ERRFI1, STIM2, KIR2DL2, SAMD9, C3orf52, HLA-DMB, RPS27L, HLA-DPA1, PSG8, PTX3, TLR3, PHLDA1, ZNF177, CD7, TPK1, LAMP3, POPDC1, SAMD9L, CFB, SETBP1, NRG1, POPDC3, CBR3, TENT5C, NEDD9, HELB, IRF1, AREG, ESF1, CFLAR, NDUFB3, CD53, MAP2, GDAP2, RAPGEF3, PCDHAC1, ITK, RTP4, CSGALNACT2, DNAL1, WBP4, CEP97, KCNE2, HAS2, DDIT3, DRD5, LCOR, CD74, ARL6, CHRD, DUSP6, STYK1, GNG2, STX11, SP100, PPP3R1, CYP24A1, HLA-DQA1, APOL3, NR4A2
Column: pbio.1001524.s010.xlsx-Table_S1-Cluster_1; pbio.1001524.s010.xlsx-Table_S1-Unnamed_1
Caption: of 664 genes that were induced ≥2 fold between 6 h and 24 h (**Table S1**)  IFN-γ-induced genes organized into clusters. For Tables S2–S5, 24,251 genes were used as the background set. Of these, 16,766 were associated with Gene Ontology terms (GO terms; 08/04/12 GO database).(XLSX)  Click here for additional data file

Paper: PMC3608542
